Source: Rummagene, which extracts columns of genes from supplementary tables. Genes are given as human symbols even where the study used another organism, and not in the table's order.

Genes (154): ADORA2A, ARG1, BTLA, BTN1A1, BTN2A1, BTN2A2, BTN3A1, BTN3A2, BTN3A3, BTNL2, BTNL3, BTNL8, BTNL9, CCL5, CD160, CD2, CD200, CD226, CD27, CD274, CD276, CD28, CD40, CD40LG, CD58, CD7, CD70, CD80, CD84, CD86, CD96, CLEC7A, CRTAM, CTLA4, CX3CL1, CXCL10, CXCL9, DPP4, EDNRB, ENTPD1, EPHB6, GZMA, HAVCR2, HFE, HHLA2, HLA-A, HLA-B, HLA-C, HLA-DMA, HLA-DMB, HLA-DOA, HLA-DOB, HLA-DPA1, HLA-DPB1, HLA-DQA1, HLA-DQA2, HLA-DQB1, HLA-DQB2, HLA-DRA, HLA-DRB1, HLA-DRB3, HLA-DRB4, HLA-DRB5, HLA-E, HLA-F, HLA-G, HMGB1, ICAM1, ICOS, ICOSLG, IDO1, IFNA1, IFNA2, IFNG, IL10, IL12A, IL13, IL1A, IL1B, IL2, IL2RA, IL4, ITGB1, ITGB2, ITGB7, KIR2DL1, KIR2DL2, KIR2DL3, KIR2DL4, KIR2DL5A, KIR2DL5B, KIR2DS1, KIR2DS2, KIR2DS3, KIR2DS4, KIR2DS5, KIR3DL1, KIR3DL2, KIR3DS1, LAG3, LAIR1, LAIR2, LILRA3, LILRA4, LILRB1, LILRB2, LILRB3, LILRB4, LTA, LY9, MICA, MICB, NCR3LG1, NECTIN2, NECTIN3, PDCD1, PDCD1LG2, PDCD6, PRF1, PVR, PVRIG, RELT, SELP, SLAMF1, SLAMF6, SLAMF7, SLAMF8, SLAMF9, TGFB1, TIGIT, TIMD4, TLR4, TMIGD2, TNF, TNFRSF13B, TNFRSF13C, TNFRSF14, TNFRSF18, TNFRSF1B, TNFRSF25, TNFRSF4, TNFRSF8, TNFRSF9, TNFSF13B, TNFSF14, TNFSF15, TNFSF4, TNFSF8, TNFSF9, TYROBP, VEGFA, VEGFB, VSIR, VTCN1
Column: aging-11-102556-s003..xlsx-immune_gene_list-Gene
Caption: clustering of 138 immune- or antigen presentation-related gene levels (detailed genes list shown in **Supplementary Table 2**)

Paper: PMC6932919
